Paper: PMC11904602
Source: Rummagene, which extracts columns of genes from supplementary tables. Genes are given as human symbols even where the study used another organism, and not in the table's order.

Column: mmc1.docx-0-Gene
Genes (6): NCOA4, HAMP, ACSL4, IL6, STAT3, GPX4
